Gene lists read by software from the paper's tables and supplementary files (Rummagene). Names were converted to human gene symbols, whatever the organism studied; row order is not kept.

Genes (767): ABTB1, ABTB2, ABTB3, ADRM1, AMFR, ANAPC11, ANKFY1, ANKIB1, ARIH1, ARIH2, ARK2C, ARMC5, ASB10, ASB11, ASB13, ASB14, ASB15, ASB16, ASB17, ASB18, ASB2, ASB3, ASB4, ASB5, ASB6, ASB7, ASB8, ASB9, ATG10, ATG3, ATG7, ATRX, ATXN3, ATXN3L, BACH1, BACH2, BAP1, BARD1, BCL6, BCL6B, BFAR, BIRC2, BIRC3, BIRC6, BIRC7, BMI1, BRAP, BRCA1, BRCC3, BTBD1, BTBD10, BTBD17, BTBD2, BTBD3, BTBD6, BTBD7, BTBD8, BTBD9, BTRC, CBL, CBLB, CBLC, CBLL1, CBLL2, CCIN, CCNB1IP1, CCNF, CDC34, CGRRF1, CHFR, CISH, CNOT4, COP1, COPS5, COPS6, CPSF1, CUL9, CYLD, DCST1, DDB1, DPF1, DTX1, DTX2, DTX3, DTX3L, DTX4, DZIP3, ECPAS, ECT2L, EIF3F, EIF3H, ELOA, ENC1, FANCL, FBH1, FBXL12, FBXL13, FBXL14, FBXL15, FBXL16, FBXL18, FBXL2, FBXL20, FBXL3, FBXL4, FBXL5, FBXL6, FBXL7, FBXL8, FBXO10, FBXO11, FBXO15, FBXO16, FBXO17, FBXO2, FBXO21, FBXO22, FBXO24, FBXO25, FBXO27, FBXO28, FBXO3, FBXO30, FBXO31, FBXO32, FBXO33, FBXO34, FBXO36, FBXO38, FBXO4, FBXO40, FBXO41, FBXO42, FBXO44, FBXO45, FBXO46, FBXO5, FBXO6, FBXO7, FBXO8, FBXO9, FBXW11, FBXW2, FBXW4, FBXW5, FBXW7, FBXW8, G2E3, GAN, GMCL1, GTF2H2, GZF1, HACE1, HECTD1, HECTD2, HECTD3, HECW1, HECW2, HERC1, HERC2, HERC3, HERC4, HERC5, HERC6, HIC1, HIC2, HLTF, HUWE1, IBTK, ITCH, IVNS1ABP, JOSD1, JOSD2, KBTBD11, KBTBD12, KBTBD2, KBTBD3, KBTBD4, KBTBD6, KBTBD7, KBTBD8, KCNA1, KCNA10, KCNA2, KCNA3, KCNA4, KCNA5, KCNA6, KCNA7, KCNB1, KCNB2, KCNC1, KCNC2, KCNC3, KCNC4, KCND1, KCND2, KCND3, KCNG1, KCNG3, KCNRG, KCNS1, KCNS2, KCNS3, KCNV1, KCTD1, KCTD10, KCTD12, KCTD13, KCTD14, KCTD15, KCTD16, KCTD17, KCTD2, KCTD20, KCTD21, KCTD3, KCTD4, KCTD5, KCTD6, KCTD7, KCTD8, KCTD9, KDM2A, KDM2B, KEAP1, KLHL1, KLHL10, KLHL11, KLHL12, KLHL13, KLHL14, KLHL15, KLHL17, KLHL18, KLHL20, KLHL21, KLHL22, KLHL23, KLHL24, KLHL25, KLHL26, KLHL27, KLHL28, KLHL29, KLHL3, KLHL30, KLHL31, KLHL32, KLHL33, KLHL34, KLHL36, KLHL38, KLHL4, KLHL5, KLHL6, KLHL7, KLHL8, KLHL9, KRT8, LGALS3BP, LNX1, LNX2, LONRF1, LONRF2, LONRF3, LRSAM1, LZTR1, MAP3K1, MDM2, MDM4, MEX3A, MEX3B, MEX3C, MEX3D, MGRN1, MIB1, MIB2, MID1, MID2, MKRN1, MKRN2, MKRN3, MNAT1, MOCS3, MPND, MSL2, MUL1, MYCBP2, MYLIP, MYNN, MYSM1, NACC1, NACC2, NAE1, NEDD4, NEDD4L, NEURL2, NEURL3, NFX1, NFXL1, NHLRC1, NOSIP, NSD2, NSMCE1, OBI1, OSTM1, OTUB1, OTUB2, OTUD1, OTUD3, OTUD4, OTUD5, OTUD6A, OTUD6B, OTUD7A, OTUD7B, PAAF1, PAN2, PATZ1, PCGF1, PCGF2, PCGF3, PCGF5, PCGF6, PDZRN3, PDZRN4, PEX10, PEX12, PEX2, PHF7, PHRF1, PJA1, PJA2, PML, POMP, PPIL2, PRKN, PRPF19, PRPF8, PSMA1, PSMA2, PSMA3, PSMA4, PSMA5, PSMA6, PSMA7, PSMA8, PSMB1, PSMB10, PSMB11, PSMB2, PSMB3, PSMB4, PSMB5, PSMB6, PSMB7, PSMB8, PSMB9, PSMC1, PSMC2, PSMC3, PSMC3IP, PSMC4, PSMC5, PSMC6, PSMD1, PSMD10, PSMD11, PSMD12, PSMD13, PSMD14, PSMD2, PSMD3, PSMD4, PSMD5, PSMD6, PSMD7, PSMD8, PSMD9, PSME1, PSME2, PSME3, PSME4, PSMF1, PSMG1, PSMG2, PSMG3, PSMG4, RAB40A, RAB40AL, RAB40B, RAB40C, RABGEF1, RAD18, RAG1, RAPSN, RBBP6, RBCK1, RBX1, RC3H1, RC3H2, RCBTB1, RCBTB2, RCHY1, RFFL, RFPL1, RFPL3, RFPL4A, RFPL4B, RFWD3, RHOBTB1, RHOBTB2, RHOBTB3, RING1, RLIM, RNF10, RNF103, RNF11, RNF111, RNF112, RNF113A, RNF113B, RNF114, RNF115, RNF121, RNF122, RNF123, RNF125, RNF126, RNF128, RNF13, RNF130, RNF133, RNF135, RNF138, RNF139, RNF14, RNF141, RNF144A, RNF144B, RNF145, RNF146, RNF148, RNF149, RNF150, RNF151, RNF152, RNF157, RNF166, RNF167, RNF168, RNF169, RNF17, RNF170, RNF175, RNF180, RNF181, RNF182, RNF183, RNF185, RNF186, RNF187, RNF19A, RNF19B, RNF2, RNF20, RNF207, RNF208, RNF212, RNF213, RNF214, RNF215, RNF216, RNF217, RNF220, RNF24, RNF25, RNF26, RNF31, RNF32, RNF34, RNF38, RNF39, RNF4, RNF40, RNF41, RNF43, RNF44, RNF5, RNF6, RNF7, RNF8, RNFT1, RSPRY1, SAE1, SF3B3, SH3RF1, SH3RF2, SHKBP1, SHPRH, SIAH1, SIAH2, SKP2, SMURF1, SMURF2, SOCS1, SOCS2, SOCS3, SOCS4, SOCS5, SOCS6, SOCS7, SPOP, SPOPL, SPSB1, SPSB2, SPSB3, SPSB4, STAMBP, STAMBPL1, STUB1, SYVN1, TNFAIP1, TNFAIP3, TOPORS, TRAF2, TRAF3, TRAF4, TRAF5, TRAF6, TRAF7, TRAIP, TRIM10, TRIM11, TRIM13, TRIM15, TRIM17, TRIM2, TRIM21, TRIM22, TRIM23, TRIM24, TRIM25, TRIM26, TRIM27, TRIM28, TRIM3, TRIM31, TRIM32, TRIM33, TRIM34, TRIM35, TRIM36, TRIM37, TRIM38, TRIM39, TRIM4, TRIM40, TRIM41, TRIM42, TRIM43, TRIM45, TRIM46, TRIM47, TRIM48, TRIM49, TRIM5, TRIM50, TRIM52, TRIM54, TRIM55, TRIM56, TRIM58, TRIM59, TRIM6, TRIM60, TRIM61, TRIM62, TRIM63, TRIM64, TRIM65, TRIM67, TRIM68, TRIM69, TRIM7, TRIM72, TRIM74, TRIM77, TRIM8, TRIM9, TRIML1, TRIP12, TTC3, TULP4, UBA1, UBA2, UBA3, UBA5, UBA6, UBA7, UBE2A, UBE2B, UBE2C, UBE2D1, UBE2D2, UBE2D3, UBE2D4, UBE2E1, UBE2E2, UBE2E3, UBE2F, UBE2G1, UBE2G2, UBE2H, UBE2I, UBE2J1, UBE2J2, UBE2K, UBE2L3, UBE2L6, UBE2M, UBE2N, UBE2NL, UBE2O, UBE2Q1, UBE2Q2, UBE2QL1, UBE2R2, UBE2S, UBE2T, UBE2U, UBE2V1, UBE2V2, UBE2W, UBE2Z, UBE3A, UBE3B, UBE3C, UBE4A, UBE4B, UBOX5, UBR1, UBR2, UBR3, UBR4, UBR5, UCHL1, UCHL3, UCHL5, UHRF1, UHRF2, UNK, UNKL, USP1, USP10, USP11, USP12, USP13, USP14, USP15, USP16, USP17L2, USP18, USP19, USP2, USP20, USP21, USP22, USP24, USP25, USP26, USP27X, USP28, USP29, USP3, USP30, USP31, USP32, USP33, USP34, USP35, USP36, USP37, USP38, USP39, USP4, USP40, USP42, USP43, USP44, USP45, USP46, USP47, USP48, USP49, USP5, USP50, USP51, USP53, USP54, USP6, USP6NL, USP7, USP8, USP9X, USP9Y, USPL1, VCPIP1, VHL, VPS11, VPS18, VPS41, VPS8, WDSUB1, WSB1, WSB2, WWP1, WWP2, XIAP, YOD1, ZBTB1, ZBTB10, ZBTB11, ZBTB12, ZBTB16, ZBTB17, ZBTB2, ZBTB20, ZBTB22, ZBTB24, ZBTB25, ZBTB26, ZBTB3, ZBTB32, ZBTB33, ZBTB35, ZBTB37, ZBTB38, ZBTB39, ZBTB4, ZBTB40, ZBTB41, ZBTB43, ZBTB44, ZBTB45, ZBTB46, ZBTB48, ZBTB49, ZBTB5, ZBTB6, ZBTB7A, ZBTB7B, ZBTB7C, ZBTB8A, ZBTB9, ZFAND3, ZFAND5, ZFAND6, ZFPL1, ZNF598, ZNRF1, ZNRF2, ZNRF3, ZNRF4, ZRANB1, ZSWIM2
Column: aging-14-204432-s002.xlsx-Sheet1-Unnamed_1
Caption: MM and 132 MM patients in complete remission. A list of 804 UPS genes (**Supplementary Table 1**)

Genes (580): ABTB2, ADRM1, ANAPC11, ANKFY1, ANKIB1, ARIH1, ARIH2, ARMC5, ASB11, ASB13, ASB14, ASB16, ASB18, ASB2, ASB3, ASB6, ASB7, ASB8, ASB9, ATG10, ATG3, ATG7, ATRX, ATXN3, ATXN3L, BACH1, BACH2, BAP1, BARD1, BCL6, BCL6B, BFAR, BIRC2, BIRC6, BMI1, BRAP, BRCA1, BRCC3, BTBD1, BTBD10, BTBD17, BTBD2, BTBD6, BTBD7, BTBD8, BTRC, CBL, CBLC, CBLL1, CCIN, CCNB1IP1, CCNF, CDC34, CGRRF1, CHFR, CNOT4, COPS5, COPS6, CPSF1, CUL9, DCST1, DDB1, DPF1, DTX2, DTX3, DTX3L, DZIP3, EIF3F, EIF3H, ENC1, FANCL, FBXL12, FBXL13, FBXL14, FBXL15, FBXL18, FBXL20, FBXL3, FBXL4, FBXL5, FBXL6, FBXL7, FBXL8, FBXO11, FBXO15, FBXO21, FBXO22, FBXO24, FBXO25, FBXO27, FBXO28, FBXO3, FBXO30, FBXO31, FBXO33, FBXO34, FBXO36, FBXO38, FBXO4, FBXO40, FBXO41, FBXO42, FBXO45, FBXO5, FBXO7, FBXO8, FBXO9, FBXW11, FBXW2, FBXW4, FBXW5, FBXW8, G2E3, GAN, GMCL1, GTF2H2, GZF1, HACE1, HECTD1, HECTD3, HECW1, HECW2, HERC2, HERC4, HIC1, HIC2, HLTF, HUWE1, IBTK, ITCH, IVNS1ABP, JOSD1, JOSD2, KBTBD2, KBTBD3, KBTBD4, KBTBD6, KBTBD7, KBTBD8, KCNA5, KCNA6, KCNB2, KCNC4, KCND1, KCNG1, KCTD10, KCTD12, KCTD13, KCTD17, KCTD2, KCTD20, KCTD21, KCTD3, KCTD5, KCTD6, KCTD7, KCTD9, KDM2A, KDM2B, KEAP1, KLHL10, KLHL11, KLHL12, KLHL15, KLHL17, KLHL18, KLHL20, KLHL21, KLHL22, KLHL23, KLHL25, KLHL26, KLHL27, KLHL28, KLHL29, KLHL3, KLHL31, KLHL32, KLHL4, KLHL7, KLHL8, KLHL9, KRT8, LNX1, LNX2, LONRF3, LRSAM1, LZTR1, MDM2, MDM4, MEX3A, MEX3B, MEX3C, MEX3D, MGRN1, MIB1, MIB2, MID1, MKRN1, MKRN2, MKRN3, MNAT1, MOCS3, MPND, MSL2, MUL1, MYLIP, MYNN, MYSM1, NACC1, NAE1, NEDD4, NEURL2, NFX1, NFXL1, NOSIP, NSMCE1, OTUB1, OTUB2, OTUD3, OTUD4, OTUD5, OTUD6B, OTUD7B, PAN2, PATZ1, PCGF1, PCGF2, PCGF3, PCGF6, PDZRN3, PEX10, PEX2, PHF7, PHRF1, PJA1, PJA2, PPIL2, PRPF19, PRPF8, PSMA1, PSMA2, PSMA3, PSMA4, PSMA5, PSMA6, PSMA7, PSMA8, PSMB1, PSMB10, PSMB2, PSMB3, PSMB4, PSMB5, PSMB6, PSMB7, PSMB8, PSMB9, PSMC1, PSMC2, PSMC3, PSMC3IP, PSMC4, PSMC5, PSMC6, PSMD1, PSMD10, PSMD11, PSMD12, PSMD13, PSMD14, PSMD2, PSMD3, PSMD4, PSMD5, PSMD6, PSMD7, PSMD8, PSMD9, PSME1, PSME2, PSME3, PSME4, PSMF1, PSMG1, PSMG2, PSMG3, PSMG4, RAB40A, RAB40C, RABGEF1, RAD18, RAG1, RBBP6, RBCK1, RBX1, RC3H1, RCHY1, RFFL, RFPL4B, RFWD3, RHOBTB2, RHOBTB3, RING1, RLIM, RNF10, RNF103, RNF111, RNF112, RNF113A, RNF113B, RNF114, RNF115, RNF121, RNF122, RNF123, RNF125, RNF126, RNF13, RNF135, RNF138, RNF139, RNF144A, RNF145, RNF150, RNF151, RNF157, RNF166, RNF167, RNF168, RNF169, RNF17, RNF170, RNF181, RNF183, RNF185, RNF187, RNF19A, RNF19B, RNF2, RNF20, RNF208, RNF212, RNF213, RNF214, RNF215, RNF216, RNF220, RNF24, RNF25, RNF26, RNF31, RNF32, RNF34, RNF38, RNF39, RNF4, RNF40, RNF41, RNF44, RNF5, RNF6, RNF7, RNF8, RSPRY1, SAE1, SF3B3, SH3RF1, SHKBP1, SHPRH, SIAH1, SIAH2, SKP2, SMURF1, SMURF2, SOCS2, SOCS3, SOCS4, SOCS5, SOCS6, SOCS7, SPOP, SPOPL, SPSB1, SPSB2, SPSB3, STAMBP, STAMBPL1, STUB1, SYVN1, TNFAIP1, TOPORS, TRAF2, TRAF4, TRAF5, TRAF6, TRAF7, TRAIP, TRIM11, TRIM15, TRIM17, TRIM21, TRIM23, TRIM24, TRIM25, TRIM26, TRIM27, TRIM28, TRIM31, TRIM32, TRIM34, TRIM35, TRIM36, TRIM37, TRIM38, TRIM39, TRIM4, TRIM40, TRIM41, TRIM45, TRIM46, TRIM47, TRIM54, TRIM56, TRIM58, TRIM59, TRIM61, TRIM62, TRIM65, TRIM67, TRIM68, TRIM72, TRIM74, TRIM8, TRIP12, TTC3, UBA1, UBA2, UBA3, UBA5, UBA6, UBE2A, UBE2B, UBE2C, UBE2D1, UBE2D2, UBE2D3, UBE2D4, UBE2E1, UBE2E2, UBE2E3, UBE2F, UBE2G1, UBE2G2, UBE2H, UBE2I, UBE2J1, UBE2J2, UBE2K, UBE2L3, UBE2L6, UBE2M, UBE2N, UBE2O, UBE2Q1, UBE2Q2, UBE2R2, UBE2S, UBE2T, UBE2V1, UBE2V2, UBE2W, UBE2Z, UBE3A, UBE3B, UBE3C, UBE4A, UBE4B, UBOX5, UBR1, UBR2, UBR3, UBR4, UBR5, UCHL1, UCHL3, UCHL5, UHRF1, UHRF2, UNK, USP1, USP10, USP11, USP12, USP13, USP14, USP15, USP16, USP19, USP2, USP21, USP22, USP24, USP25, USP26, USP27X, USP28, USP30, USP31, USP32, USP33, USP34, USP36, USP37, USP38, USP39, USP4, USP42, USP43, USP45, USP46, USP47, USP48, USP49, USP5, USP50, USP51, USP53, USP7, USP8, USP9X, VCPIP1, VHL, VPS11, VPS18, VPS41, WDSUB1, WSB1, WSB2, WWP1, WWP2, XIAP, YOD1, ZBTB1, ZBTB11, ZBTB12, ZBTB16, ZBTB17, ZBTB2, ZBTB24, ZBTB25, ZBTB26, ZBTB3, ZBTB32, ZBTB33, ZBTB35, ZBTB37, ZBTB38, ZBTB39, ZBTB41, ZBTB43, ZBTB44, ZBTB45, ZBTB48, ZBTB49, ZBTB5, ZBTB6, ZBTB7B, ZBTB7C, ZBTB8A, ZBTB9, ZFAND3, ZFAND5, ZFAND6, ZFPL1, ZNF598, ZNRF1, ZNRF2, ZNRF3, ZRANB1
Column: aging-14-204432-s003.xlsx-Sheet1-Supplementary_Table_2_Survival_related_ubiquitin-proteasome_genes_in_MMRF-COMPASS
Caption: analysis of MMRF-COMMPASS data, we identified 490 UPS genes related to overall survival (OS) (**Supplementary Table 2**)

Genes (136): ABTB2, ANKFY1, ANKIB1, ASB13, ASB15, ASB4, ASB5, ATG10, BARD1, CCIN, CISH, COP1, CUL9, ELOA, FANCL, FBXL5, FBXL6, FBXL7, FBXO10, FBXO16, FBXO2, FBXO30, FBXO36, FBXO44, FBXO45, FBXO5, FBXO8, FBXW7, G2E3, GAN, GMCL1, HERC6, IVNS1ABP, KBTBD7, KCNA2, KCNG1, KCTD12, KCTD21, KCTD3, KLHL20, KLHL22, MAP3K1, MIB2, NEURL3, NSD2, OTUD1, OTUD6B, OTUD7A, PCGF3, PCGF5, PJA1, PSMA4, PSMB4, PSMC1, PSMC2, PSMC3IP, PSMC4, PSMD10, PSMD11, PSMD14, PSMD2, PSMD4, PSME3, PSME4, PSMG1, RAB40B, RBX1, RCBTB2, RFPL1, RNF115, RNF125, RNF126, RNF138, RNF141, RNF152, RNF17, RNF170, RNF212, RNF214, RNF215, RNF217, RNF40, RNF6, SAE1, SF3B3, SIAH1, SKP2, SOCS1, STUB1, TRAF3, TRAIP, TRIM13, TRIM2, TRIM21, TRIM22, TRIM28, TRIM33, TRIM47, TRIM5, TRIM55, TRIM58, TRIM59, UBA1, UBA2, UBE2A, UBE2C, UBE2G2, UBE2Q1, UBE2S, UBE2T, UBR2, UCHL1, UCHL5, UHRF1, UNK, USP10, USP14, USP21, USP24, USP30, USP33, USP35, USP46, USP9Y, USPL1, WWP1, YOD1, ZBTB17, ZBTB20, ZBTB22, ZBTB24, ZBTB33, ZBTB4, ZBTB5, ZBTB7A, ZNRF3
Column: aging-14-204432-s004.xlsx-Sheet1-Supplementary_Table_3_Survival_related_ubiquitin-proteasome_genes_in_GSE2658
Caption: Table 2. In addition, we identified 141 UPS genes related to OS in GSE2658 (**Supplementary Table 3**)

Paper: PMC9831738
